Gene lists read by software from the paper's tables and supplementary files (Rummagene). Names were converted to human gene symbols, whatever the organism studied; row order is not kept.

Genes (15): ABCA13, ALB, APOB, CSMD3, CTNNB1, FLG, HMCN1, LRP1B, MUC16, OBSCN, PCLO, RYR2, TP53, TTN, XIRP2
Column: DM2022-3265212.nxml--Gene; DM2022-3265212.pdf-8-1139; DM2022-3265212.pdf-10-1_00
Caption: showed the top 15 genes with the highest mutation counts in the TCGA cohort (**Table 3**)  Gene mutation counts of samples in the TCGA cohort (Top 15)TP53CTNNB1TTNMUC16PCLOALBRYR2APOBCSMD3LRP1BXIRP2ABCA13OBSCNHMCN1FLG

Genes (14): ABCA13, ALB, APOB, CTNNB1, FLG, HMCN1, LRP1B, MUC16, OBSCN, PCLO, RYR2, TP53, TTN, XIRP2
Column: DM2022-3265212.pdf-8-Unnamed_0

Genes (14): BTNL2, CD200R1, CD27, CD40LG, HHLA2, IDO1, LAIR1, NRP1, PDCD1, TIGIT, TNFRSF18, TNFRSF25, TNFRSF9, VTCN1
Column: DM2022-3265212.pdf-9-CD160

Paper: PMC9705118
